Paper: PMC12432113
Source: Rummagene, which extracts columns of genes from supplementary tables. Genes are given as human symbols even where the study used another organism, and not in the table's order.

Column: 41598_2025_Article_18319.nxml-Table_3-Target
Genes (11): AHNAK2 ARF1 FOXM1 GAPDH GPRC5C ISG20 MYBL2 NDRG1 THBD TPX2 UBC
